Paper: PMC11993586
Gene lists read by software from the paper's tables and supplementary files (Rummagene). Names were converted to human gene symbols, whatever the organism studied; row order is not kept.

Column: 44259_2025_Article_93.nxml-Table_1-Human_ortholog_to_S_cerevisiae
Genes (16): SIGMAR1 FDFT1 FDPS HMGCR MSMO1 MVK DGAT1 LBR SC5D LSS SQLE HSD17B7 CYP51A1 ACAT1 HMGCS1 MVD

Column: 44259_2025_Article_93.nxml-Table_3-Gene_Name_S_cerevisiae_S288C
Genes (13): KIF23 CDS1 CDIPT ISYNA1 IMPA2 SELENOI MCHR1 ETNK1 EBP PSD GPT2 FGFR2 PSD2

Column: 44259_2025_Article_93.nxml-Table_3-Human_ortholog_to_S_cerevisiae
Genes (8): PCYT2 PISD TMEM269 PEMT CDIPT IMPA1 LCAT ISYNA1

Column: 44259_2025_Article_93.nxml-Table_4-Human_ortholog_to_S_cerevisiae
Genes (9): KDSR SGPL1 SMPD2 CH25H FA2H ACER3 SPHK2 SPHK1 SPTLC1
